Source: Rummagene, which extracts columns of genes from supplementary tables. Genes are given as human symbols even where the study used another organism, and not in the table's order.

Genes (29): ABCB1, APH1A, BCAR1, CAMK2N1, CPB1, CUBN, CUL3, CYP4B1, DKK3, FRAS1, GAL, HMGCLL1, KCNH6, M1AP, MAP3K15, NAMPT, NHSL1, NOS3, PTPRQ, RHOT1, SACK1A, SLC9A3, SORBS2, SSUH2, TACC2, TMEM232, TRIML2, VEPH1, ZFTRAF1
Column: bcj201771a.nxml--Gene; bcj201771x9.xlsx-Sheet1-Supplementary_Table_S8; bcj201771x9.xlsx-Sheet1-Unnamed_1
Caption: DEEs were associated with PFS (P⩽0.05) and 20 with OS in the CGCI cohort (**Table 4**)  Cox univariate analysis of the DEEs common in the discovery and validation cohorts (significant P<0.05 are in bold)CUL3DKK3BCAR1SLC9A3GALABCB1NAMPTCUBNAPH1ASSUH2RHOT1NHSL1TACC2FRAS1PTPRQCYP4B1HMGCLL1FAM83ACPB1SORBS2C2orf65CAMK2N1NOS3KCNH6TRIML2MAP3K15TMEM232CYHR1VEPH1AC018705.5SPANXA2_OT1RP11_69C17.1RP11_696N14.1

Genes (878): A4GALT, ABCC3, ABCC4, ABLIM1, ABRACL, ABRAXAS1, ACO2, ACP3, ACTR1B, ACYP2, ADAM12, ADAMTS6, ADARB1, ADCK2, ADGRG5, ADM, AEN, AFF2, AFF3, AFMID, AGAP4, AGAP5, AGAP6, AK4, ALDH2, ALKBH7, AMPD3, ANAPC11, ANK3, ANKRD11, ANKRD13A, ANKRD33B, ANKRD36, ANKRD36C, ANKRD50, ANTXR1, APLNR, ARF5, ARHGAP10, ARHGAP24, ARHGAP28, ARHGEF3, ARID3A, ARID3B, ARL2BP, ARL6IP6, ARMC7, ARPC1A, ARRDC2, ARRDC4, ASAP1, ASB13, ASPN, ATOX1, ATP10D, ATP13A3, ATP5IF1, ATP5ME, ATP5PF, ATP6V0A1, ATP6V1A, ATP8A1, ATPAF1, AUTS2, AZIN2, B3GALT9, B4GALT5, BACH1, BAMBI, BASP1, BATF, BCAS4, BCL2L14, BCL6, BEND4, BFSP2, BGN, BICC1, BLNK, BLOC1S1, BMF, BPNT1, BSPRY, BTBD19, C12orf57, C12orf60, C18orf54, C1S, C1orf198, C1orf54, C20orf96, C6orf120, CABLES1, CALCRL, CALD1, CARD11, CASP5, CAVIN3, CCDC102B, CCDC122, CCDC126, CCDC138, CCDC141, CCDC50, CCDC87, CCNG2, CCR7, CD109, CD22, CD300E, CD69, CD86, CD9, CDH1, CDH11, CDK11A, CDK11B, CDK14, CDK19, CDK2AP2, CEBPA, CENATAC, CENPW, CEP112, CEP83, CERS4, CFAP20DC, CFAP263, CFAP44, CFH, CHCHD5, CHML, CHMP7, CHORDC1, CHRNA1, CHRNA6, CIDEA, CIPC, CLEC11A, CLEC17A, CLIC4, CLIC5, CLIP2, CMPK1, CNKSR2, CNN3, COL14A1, COMMD8, COPS4, COPZ2, COX7A2, COX7C, CPA3, CPE, CPNE3, CPNE5, CPQ, CPXM2, CR2, CRABP2, CRACD, CREB3L2, CRHBP, CS, CSGALNACT2, CSNK1E, CSRNP3, CSTA, CT45A5, CTHRC1, CTNNA1, CTSK, CUX1, CX3CR1, CXCL8, CYRIA, CYSLTR1, CYTH3, DAAM2, DACT1, DAPP1, DBF4B, DBI, DCK, DCN, DCPH1, DDR2, DEF8, DENND3, DEPTOR, DGKE, DGKG, DIABLO, DIP2C, DLD, DNAJC10, DNAJC5B, DNMBP, DPEP1, DPT, DPYSL3, DST, DYNLT3, DZIP1, ECM2, EDIL3, EDRF1, EEIG1, EEPD1, EFCAB13, EFEMP2, EFNA5, EGR3, EIF5A2, ELAPOR1, ELL3, EML1, ENAH, ENPP1, ENPP3, ENTPD1, EPB41L2, ERCC6L2, ERLN, ERP44, ETV6, EYA2, FA2H, FADS3, FAM167A, FAM171A1, FAM171B, FAM81A, FAP, FBXL7, FCER2, FCMR, FCRL2, FCRL5, FGD6, FGF1, FHL2, FIBIN, FIMP1, FIS1, FKBP10, FLNB, FLRT2, FMO3, FN1, FNBP4, FNDC1, FOXP1, FRMD6, FSCN1, FSTL1, FUT8, GAB1, GAL3ST4, GAS1, GATD3, GCLM, GCNT1, GCNT2, GET1, GJA1, GJC1, GLI3, GLT8D2, GLYATL2, GNAL, GNG11, GNG12, GNG8, GOLGA6A, GOLGA6B, GOLGA6C, GOLGA6D, GOLGA8A, GOLGA8B, GPIHBP1, GPM6A, GPR31, GPR82, GPX4, GPX8, GRAMD1C, GSDMB, GSN, GSTA4, GUCY1A1, GULP1, GXYLT2, GYPC, H1-1, H1-10, H2AC20, H6PD, HACD1, HCK, HDAC1, HDIP1, HEG1, HELB, HELLS, HERC3, HGSNAT, HINT3, HIP1R, HMCES, HMCN1, HMGN1, HMGN3, HNMT, HOOK1, HOPX, HOXA2, HOXA7, HOXD8, HS2ST1, HSDL2, HSF5, HSPB8, HTR3A, HTRA1, HVCN1, ICOS, ICOSLG, IER2, IFI44, IFIT1, IGFBP2, IKZF1, IL12A, IL16, IL18RAP, IL2RA, IL40, ILDR1, IMP4, INPP5A, IQCF6, IQGAP2, IRAG2, IRAK1BP1, IRF4, IRF9, IRS1, ISCA2, ISLR, ITGA6, ITGAV, ITGBL1, ITPKB, JADE3, JAM3, JUP, KANK1, KAT2A, KCNH8, KCNJ1, KCNMB4, KCNN3, KCNQ5, KDR, KHDRBS3, KIAA1549L, KIF13B, KIF21A, KIRREL1, KLHL5, KMO, KRTAP10-1, KRTAP10-4, KRTAP17-1, KRTAP3-3, KRTAP4-7, L3MBTL4, LAMA2, LAMB2, LAMP3, LANCL1, LAPTM4B, LARP6, LAT2, LCE2C, LCK, LDOC1, LGALS9, LGALS9B, LGALS9C, LGI2, LHFPL2, LHX2, LIAT1, LIMA1, LIMCH1, LIMD1, LIMK1, LIPT2, LITAF, LMO2, LOC102723475, LOXL1, LPAR1, LPIN1, LRFN5, LRIG3, LRRC15, LSM10, LSM8, LSR, LTBP1, LTBP2, LUC7L3, LUM, LURAP1L, LXN, LY86, LY9, LYPD6B, LYPLAL1, MAML3, MAN1A1, MAP2, MAP2K2, MAP4K4, MAP4K5, MAPK10, MAPK13, MARCHF3, MARCKSL1, MAST2, MCC, MDH1, MDK, MEF2C, METAP1D, METTL5, MEX3C, MFGE8, MGAT1, MGAT3, MGAT5, MGMT, MGP, MGST2, MICAL2, MLKL, MMADHC, MME, MMP14, MMP7, MPC1, MPEG1, MRC2, MSH6, MT1H, MTARC2, MTCL2, MTCP1, MUSTN1, MX1, MXRA5, MXRA8, MYBL1, MYL6, MYO1B, MYO1E, MYO3B, MYOCD, NAA38, NAP1L3, NAV2, NBPF4, NCKAP1, NDUFA11, NDUFB2, NDUFS7, NEBL, NEK6, NELL2, NEO1, NET1, NETO2, NEXN, NFATC2IP, NFIA, NFKBID, NFKBIZ, NFU1, NIBAN3, NLRC5, NME6, NNMT, NR4A3, NRIP1, NT5DC2, NUGGC, NXN, OGG1, OLA1, OLFML1, OR10W1, OR2G6, OR2L3, OR2T10, OR3A3, OR52J3, OR52M1, OR5B21, OR6N2, OR8B12, OTULINL, P2RY10, P2RY11, P2RY12, P2RY8, PABIR1, PABPC1L, PAG1, PALD1, PALLD, PAPLN, PARD3, PARP1, PARP15, PARVA, PBX1, PCDHGA1, PCDHGA10, PCDHGA12, PCDHGA4, PCDHGA5, PCDHGA6, PCDHGA7, PCDHGA8, PCDHGA9, PCDHGB1, PCDHGB2, PCDHGB3, PCDHGB4, PCDHGB5, PCDHGB6, PCDHGB7, PCDHGC3, PCDHGC4, PCDHGC5, PCOLCE, PCYOX1, PDCD4, PDCL3, PDE4B, PDE4D, PDE5A, PDGFC, PDGFRA, PDGFRB, PDK3, PDLIM1, PDLIM2, PDLIM5, PDZRN3, PEX39, PGGHG, PGLS, PHEX, PHYH, PIAS2, PIK3C2B, PIK3CG, PIK3IP1, PIM1, PIM2, PIP4K2A, PITPNC1, PITX1, PLAC8L1, PLEK, PLEKHA5, PLEKHF2, PLEKHG2, PLK2, PLK3, PLS3, PMAIP1, PMEPA1, PMFBP1, PNKD, PNPLA4, POLG2, POPDC1, POPDC3, POSTN, POTEG, POTEM, PPIAL4E, PPIAL4H, PPIC, PPM1N, PPP1R3B, PPP3CC, PRDM1, PRKCA, PRPSAP2, PRRX1, PSIP1, PTAFR, PTGR3, PTGS1, PTK2, PTMS, PTPN1, PTPN18, PTPN2, PTPRD, PTPRK, PTPRS, PXDNL, PYHIN1, QPCT, RAB11FIP4, RAB32, RAB5C, RABAC1, RAMP1, RAMP3, RANBP2, RAPGEF5, RAPH1, RARB, RARRES2, RASA3, RASGRF2, RASGRP2, RASGRP4, RASL11A, RASL11B, RBBP8, RBFA, RBFOX2, RBP1, RCAN3, RECK, RETREG1, RFC2, RFLNB, RFTN1, RFTN2, RGCC, RGS18, RGS5, RHEBL1, RHEX, RHOBTB1, RHOC, RHOF, RILPL2, RMND1, RNF144A, RNF150, RNF186, ROBO1, RPL26L1, RPL41, RPS3A, RRAS2, RSAD2, RSPO3, RTN1, RUBCNL, RWDD2B, S100Z, S1PR2, S1PR4, SACS, SCIMP, SDC2, SDK1, SEC31B, SEL1L3, SELENOM, SEMA5A, SERF2, SERPINA9, SERPINB6, SERPINF1, SESN2, SETD6, SF3B5, SFT2D1, SFXN2, SGCB, SH2D3C, SH3BP5, SH3D19, SH3RF1, SIDT1, SIGLEC8, SLA, SLAMF1, SLC12A8, SLC1A1, SLC25A19, SLC25A4, SLC29A4, SLC2A13, SLC30A4, SLC35A1, SLC35D4, SLC38A5, SLC43A1, SLC4A5, SLC66A3, SLC6A16, SLC9A5, SLCO3A1, SLCO5A1, SLITRK4, SMAD1, SMAD7, SMC6, SMCHD1, SMIM14, SMIM19, SMIM20, SMOC2, SNRPG, SNX22, SNX30, SNX7, SOD1, SP140, SP140L, SPARC, SPATS2, SPHK1, SPINK2, SPRED2, SPRR1A, SPSB1, SSBP2, SSBP3, SSPN, SSTR2, STAMBPL1, STAP1, STARD10, STING1, STK17A, STK33, STS, STX7, SULF1, SVBP, SWAP70, SYBU, SYDE1, SYNDIG1, SYNGR2, SYNJ2BP, SYNJ2BP-COX16, SYPL1, TAF12, TANC1, TAS2R5, TASOR2, TBC1D26, TBX18, TCAF1, TCF4, TEAD1, TENM3, TENM4, TENT5C, TES, TGIF1, THBS4, THRB, THTPA, THY1, TIAM2, TIMM21, TLK1, TM4SF5, TMEM102, TMEM119, TMEM14C, TMEM150C, TMEM200A, TMEM205, TMEM212, TMEM242, TMEM60, TMIE, TMOD2, TMPRSS6, TMSB15A, TMSB15B, TNFRSF13B, TNFRSF13C, TOP6BL, TOX2, TPD52L1, TPM1, TPSB2, TRAF3IP2, TRANK1, TRAPPC2, TRIM16, TRIM32, TRPV2, TSHZ1, TSPAN11, TSPAN13, TSPAN6, TSPAN7, TSPYL2, TSPYL5, TTC24, TTC9, TWNK, TXLNB, UACA, UBALD2, UGT1A7, UQCC3, UQCR10, UROD, USP32, VANGL2, VCAM1, VCL, VMA22, VNN2, VPREB3, VTA1, WDR17, WDR91, WLS, WNT3, WWTR1, XG, XKRX, XTBD1, ZBTB32, ZBTB38, ZBTB8A, ZC3H12B, ZC4H2, ZCCHC10, ZNF101, ZNF154, ZNF177, ZNF185, ZNF221, ZNF236, ZNF318, ZNF33B, ZNF345, ZNF407, ZNF581, ZNF587B, ZNF608, ZNF622, ZNF714, ZNF804A, ZNF829, ZNF841, ZNF875, ZNF880, ZNG1A, ZNG1B, ZNG1C, ZNG1E, ZNG1F, ZPBP2, ZSCAN30
Column: bcj201771x5.xlsx-Sheet1-DOWN-REGULATED
Caption: Click here for additional data file

Genes (904): A4GALT, ABCC3, ABCC4, ABLIM1, ABRACL, ABRAXAS1, ACO2, ACP3, ACTR1B, ACYP2, ADAM12, ADAMTS6, ADARB1, ADCK2, ADGRG5, ADM, AEN, AFF2, AFF3, AFMID, AGAP4, AGAP5, AGAP6, AK4, ALDH2, ALKBH7, ALOX5, AMPD3, ANAPC11, ANK3, ANKRD11, ANKRD13A, ANKRD33B, ANKRD36, ANKRD36C, ANKRD50, ANTXR1, APLNR, ARF5, ARHGAP10, ARHGAP11B, ARHGAP24, ARHGAP28, ARHGEF3, ARID3A, ARID3B, ARL2BP, ARL6IP6, ARMC7, ARPC1A, ARRDC2, ARRDC4, ASAP1, ASB13, ASPN, ATOX1, ATP10D, ATP13A3, ATP5IF1, ATP5ME, ATP5PF, ATP6V0A1, ATP6V1A, ATP8A1, ATPAF1, AUTS2, AZIN2, B4GALT5, BACH1, BAMBI, BASP1, BATF, BCAS4, BCL2L14, BCL6, BEND4, BFSP2, BGN, BICC1, BLNK, BLOC1S1, BMF, BPNT1, BSPRY, BTBD19, C12orf57, C12orf60, C18orf54, C1S, C1orf198, C1orf54, C20orf96, C6orf120, CABLES1, CALCRL, CALD1, CARD11, CASP5, CAVIN3, CCDC102B, CCDC122, CCDC126, CCDC138, CCDC141, CCDC50, CCDC87, CCDC92, CCNG2, CCR7, CD109, CD22, CD300E, CD69, CD86, CD9, CDH1, CDH11, CDK11A, CDK11B, CDK14, CDK19, CDK2AP2, CEBPA, CENATAC, CENPW, CEP112, CEP83, CERS4, CFAP20DC, CFAP263, CFAP44, CFH, CHCHD5, CHML, CHMP7, CHORDC1, CHRNA1, CHRNA6, CIDEA, CIPC, CLEC11A, CLEC17A, CLIC4, CLIC5, CLIP2, CMPK1, CNKSR2, CNN3, COL14A1, COMMD8, COPS4, COPZ2, COX7A2, COX7C, CPA3, CPE, CPNE3, CPNE5, CPQ, CPXM2, CR2, CRABP2, CRACD, CREB3L2, CRHBP, CS, CSGALNACT2, CSNK1E, CSRNP3, CSTA, CTHRC1, CTNNA1, CTSK, CUX1, CX3CR1, CXCL8, CYRIA, CYSLTR1, CYTH3, DAAM2, DACT1, DAPP1, DBF4B, DBI, DCK, DCN, DCPH1, DDR2, DEF8, DENND3, DEPTOR, DGKE, DGKG, DIABLO, DIP2C, DLD, DNAJC10, DNAJC5B, DNMBP, DPEP1, DPT, DPYSL3, DST, DYNLT3, DZIP1, ECM2, EDIL3, EDRF1, EEIG1, EEPD1, EFCAB13, EFEMP2, EFNA5, EGR3, EIF5A2, ELAPOR1, ELL3, EML1, ENAH, ENPP1, ENPP3, ENTPD1, EPB41L2, ERCC6L2, ERLN, ERP44, ETV6, EYA2, FA2H, FADS3, FAM167A, FAM171A1, FAM171B, FAM81A, FAP, FBXL7, FCER2, FCMR, FCRL2, FCRL5, FGD6, FGF1, FHL2, FIBIN, FIMP1, FIS1, FKBP10, FLNB, FLRT2, FMO3, FN1, FNBP4, FNDC1, FOXP1, FRMD6, FSCN1, FSTL1, FUT8, GAB1, GAL3ST4, GAS1, GATD3, GCLM, GCNT1, GCNT2, GET1, GJA1, GJC1, GLI3, GLT8D2, GLYATL2, GNAL, GNG11, GNG12, GNG8, GOLGA6A, GOLGA6B, GOLGA6C, GOLGA6D, GOLGA8A, GOLGA8B, GPIHBP1, GPM6A, GPR31, GPR82, GPX4, GPX8, GRAMD1C, GSDMB, GSN, GSTA4, GUCY1A1, GULP1, GXYLT2, GYPC, H1-1, H1-10, H2AC20, H6PD, HACD1, HCK, HDAC1, HDIP1, HEG1, HELB, HELLS, HERC3, HGSNAT, HINT3, HIP1R, HLA-DMB, HLA-DQB2, HMCES, HMCN1, HMGN1, HMGN3, HNMT, HNRNPU, HOOK1, HOPX, HOXA2, HOXA7, HOXD8, HS2ST1, HSDL2, HSF5, HSPB8, HTR3A, HTRA1, HVCN1, ICOS, ICOSLG, IER2, IFI44, IFIT1, IGFBP2, IKZF1, IL12A, IL16, IL18RAP, IL2RA, IL40, ILDR1, IMP4, INPP5A, IQCF6, IQGAP2, IRAG2, IRAK1BP1, IRF4, IRF9, IRS1, ISCA2, ISLR, ITGA6, ITGAV, ITGBL1, ITPKB, JADE3, JAM3, JUP, KANK1, KAT2A, KCNA3, KCNE1, KCNH8, KCNJ1, KCNMB4, KCNN3, KCNQ5, KDR, KEL, KGD4, KHDRBS3, KIAA1549L, KIF13B, KIF21A, KIRREL1, KLHL5, KLRD1, KMO, KRTAP10-1, KRTAP10-4, KRTAP17-1, KRTAP3-3, KRTAP4-7, L3MBTL4, LAMA2, LAMB2, LAMP3, LANCL1, LAPTM4B, LARP6, LAT2, LCE2C, LCK, LDOC1, LENG8, LGALS9, LGALS9B, LGALS9C, LGI2, LHFPL2, LHX2, LIAT1, LILRA3, LIMA1, LIMCH1, LIMD1, LIMK1, LIPT2, LITAF, LMO2, LOXL1, LPAR1, LPIN1, LRFN5, LRIG3, LRRC15, LSM10, LSM8, LSR, LTBP1, LTBP2, LUC7L3, LUM, LURAP1L, LXN, LY6G5B, LY86, LY9, LYPD6B, LYPLAL1, MAML3, MAN1A1, MAP2, MAP2K2, MAP4K4, MAP4K5, MAPK10, MAPK13, MARCHF3, MARCKSL1, MAST2, MCC, MDH1, MDK, MEF2C, METAP1D, METTL5, MEX3C, MFGE8, MGAT1, MGAT3, MGAT5, MGMT, MGP, MGST2, MICAL2, MLKL, MMADHC, MME, MMP11, MMP14, MMP7, MPC1, MPEG1, MRC2, MSH6, MT1H, MTARC2, MTCL2, MTCP1, MUSTN1, MX1, MXRA5, MXRA8, MYBL1, MYL6, MYO1B, MYO1E, MYO3B, MYOCD, NAA38, NAP1L3, NAV2, NBPF4, NCKAP1, NDUFA11, NDUFA7, NDUFB2, NDUFS7, NEBL, NEK6, NELL2, NEO1, NET1, NETO2, NEXN, NFATC2IP, NFIA, NFKBID, NFKBIZ, NFU1, NIBAN3, NLRC5, NME6, NNMT, NR4A3, NRIP1, NT5DC2, NUGGC, NXN, OGG1, OLA1, OLFML1, OR10W1, OR14J1, OR1B1, OR2G6, OR2L3, OR2T10, OR2T11, OR3A3, OR52J3, OR52M1, OR5B21, OR6N2, OR8B12, OTULINL, P2RY10, P2RY11, P2RY12, P2RY8, PABIR1, PABPC1L, PAG1, PALD1, PALLD, PAPLN, PARD3, PARP1, PARP15, PARVA, PBX1, PCDHGA1, PCDHGA10, PCDHGA12, PCDHGA4, PCDHGA5, PCDHGA6, PCDHGA7, PCDHGA8, PCDHGA9, PCDHGB1, PCDHGB2, PCDHGB3, PCDHGB4, PCDHGB5, PCDHGB6, PCDHGB7, PCDHGC3, PCDHGC4, PCDHGC5, PCOLCE, PCYOX1, PDCD4, PDCL3, PDE4B, PDE4D, PDE5A, PDGFC, PDGFRA, PDGFRB, PDK3, PDLIM1, PDLIM2, PDLIM5, PDZRN3, PEX39, PGGHG, PGLS, PHEX, PHYH, PIAS2, PIK3C2B, PIK3CG, PIK3IP1, PIM1, PIM2, PIP4K2A, PITPNC1, PITX1, PLAC8L1, PLEK, PLEKHA5, PLEKHF2, PLEKHG2, PLK2, PLK3, PLS3, PMAIP1, PMEPA1, PMFBP1, PNKD, PNPLA4, POLG2, POPDC1, POPDC3, POSTN, POTEG, POTEM, PPIAL4C, PPIAL4E, PPIAL4F, PPIC, PPM1N, PPP1R3B, PPP3CC, PRDM1, PRKCA, PRORP, PRPSAP2, PRR4, PRRX1, PSIP1, PTAFR, PTGR3, PTGS1, PTK2, PTMS, PTPN1, PTPN18, PTPN2, PTPRD, PTPRK, PTPRS, PXDNL, PYHIN1, QPCT, RAB11FIP4, RAB32, RAB5C, RABAC1, RAMP1, RAMP3, RANBP2, RAPGEF5, RAPH1, RARB, RARRES2, RASA3, RASGRF2, RASGRP2, RASGRP4, RASL11A, RASL11B, RBBP8, RBFA, RBFOX2, RBP1, RCAN3, RECK, RETREG1, RFC2, RFLNB, RFTN1, RFTN2, RGCC, RGS18, RGS5, RHEBL1, RHEX, RHOBTB1, RHOC, RHOF, RILPL2, RMND1, RNF144A, RNF150, RNF186, ROBO1, RPL26L1, RPL41, RPS3A, RRAS2, RSAD2, RSPO3, RTN1, RUBCNL, RWDD2B, S100Z, S1PR2, S1PR4, SACS, SCIMP, SDC2, SDK1, SEC31B, SEL1L3, SELENOM, SEMA5A, SERF2, SERPINA9, SERPINB6, SERPINF1, SESN2, SETD6, SF3B5, SFT2D1, SFXN2, SGCB, SH2D3C, SH3BP5, SH3D19, SH3RF1, SIDT1, SIGLEC8, SLA, SLAMF1, SLC12A8, SLC1A1, SLC25A19, SLC25A4, SLC29A4, SLC2A13, SLC30A4, SLC35A1, SLC35D4, SLC38A5, SLC43A1, SLC4A5, SLC66A3, SLC6A16, SLC9A5, SLCO3A1, SLCO5A1, SLITRK4, SMAD1, SMAD7, SMC6, SMCHD1, SMIM14, SMIM19, SMIM20, SMOC2, SNRPG, SNX22, SNX30, SNX7, SOD1, SP140, SP140L, SPARC, SPATS2, SPHK1, SPINK2, SPRED2, SPRR1A, SPSB1, SSBP2, SSBP3, SSPN, SSTR2, STAMBPL1, STAP1, STARD10, STING1, STK17A, STK33, STS, STX7, SULF1, SVBP, SWAP70, SYBU, SYDE1, SYNDIG1, SYNGR2, SYNJ2BP, SYNJ2BP-COX16, SYPL1, TAF12, TANC1, TAS2R10, TAS2R13, TAS2R14, TAS2R19, TAS2R20, TAS2R30, TAS2R5, TAS2R50, TASOR2, TBC1D26, TBC1D3, TBC1D3F, TBX18, TCAF1, TCF4, TEAD1, TENM3, TENM4, TENT5C, TES, TGIF1, THBS4, THRB, THTPA, THY1, TIAM2, TIMM21, TLK1, TM4SF5, TMEM102, TMEM119, TMEM14C, TMEM150C, TMEM200A, TMEM205, TMEM212, TMEM242, TMEM60, TMIE, TMOD2, TMPRSS6, TMSB15A, TMSB15B, TNFRSF13B, TNFRSF13C, TOP6BL, TPD52L1, TPM1, TPSB2, TRAF3IP2, TRANK1, TRAPPC2, TRIM16, TRIM32, TRPV2, TSHZ1, TSPAN11, TSPAN13, TSPAN6, TSPAN7, TSPYL2, TSPYL5, TTC24, TTC9, TXLNB, UACA, UBALD2, UGT1A7, UQCC3, UQCR10, UROD, USP32, VANGL2, VCAM1, VCL, VMA22, VNN2, VPREB3, VTA1, WDR17, WDR91, WLS, WNT3, WWTR1, XG, XKRX, XTBD1, ZBTB32, ZBTB38, ZBTB8A, ZC3H12B, ZC4H2, ZCCHC10, ZNF101, ZNF154, ZNF177, ZNF185, ZNF221, ZNF236, ZNF286A, ZNF318, ZNF33B, ZNF345, ZNF407, ZNF581, ZNF587B, ZNF608, ZNF622, ZNF714, ZNF804A, ZNF829, ZNF841, ZNF875, ZNF880, ZNG1A, ZNG1B, ZNG1E, ZNG1F, ZPBP2, ZSCAN30
Column: bcj201771x5.xlsx-Sheet1-Unnamed_1
Caption: Click here for additional data file

Genes (25): ABCB1, APH1A, BCAR1, CPB1, CUBN, CUL3, CYP4B1, DKK3, FRAS1, GAL, KCNH6, M1AP, MAP3K15, NAMPT, NHSL1, NOS3, RHOT1, SACK1A, SLC9A3, SSUH2, TACC2, TMEM232, TRIML2, VEPH1, ZFTRAF1
Column: bcj201771x10.xlsx-Sheet1-Supplementary_Table_S9
Caption: Click here for additional data file

Genes (140): ABCB4, ADAM23, ADAMTS9, ADGRE2, ADGRL2, ANO9, AOC3, ARHGAP26, ARHGAP27, ASF1A, ATP2B4, ATXN7L1, BAIAP2L1, BCL9L, BMAL1, C1QTNF1, C3orf22, CBX7, CCND3, CD55, CD93, CDC42EP1, CDKN1A, CHIA, CIITA, COPS3, CR1, CR1L, CREB5, CRYBG3, CSF2RB, CST4, DEFB136, DEPP1, DNAJC12, DOCK5, DSE, DUSP15, EHBP1L1, EMILIN2, EPAS1, FADS1, FADS2, FAM153A, FAM78A, FGD2, FILIP1L, FNBP1, FOS, GOLGA4, GPR132, GPR183, GPR31, H1-1, HELB, HLA-DQB1, HNRNPCL1, IGFBP5, IL2RB, IL6, IL7, INSL5, KIF21A, KLF3, KRTAP9-9, KSR1, LAMP3, LDOC1, LRP5, LRRK2, MAP3K11, MME, MRPS17, MS4A14, MTCL3, MXD1, MYO18A, MYO1F, NAV2, NECTIN1, NFIC, NFKBIZ, NIBAN1, NOTCH1, NOTCH3, NUPR2, NUTM2F, ODF2L, OR4D9, OR4S1, PAGE3, PER1, PGBD4, PHACTR2, PKP4, PLCXD2, PLD6, PLEKHA5, POTED, PPP1R12B, PRAMEF14, PRDM1, PSCA, RAB12, RAB29, RALGPS1, RAPGEF2, RBPMS, RFPL4B, RNASE2, RNF144A, RORA, S100A7, SAMD12, SH3BP2, SIRAL2, SLC12A6, SLC23A2, SLC25A24, SLC35G3, SMIM10L2B, SOCS3, SPATA13, SPNS2, SPRY4, SYTL3, TET2, TMEM278, TRAF4, TRIO, TTC21B, TUT7, UNC13D, VIM, YOD1, ZBTB4, ZBTB8A, ZC3H13, ZFP36, ZMIZ1
Column: bcj201771x2.xlsx-Sheet1-DOWN-REGULATED
Caption: Click here for additional data file

Genes (141): ABCB4, ADAM23, ADAMTS9, ADGRE2, ADGRL2, ANO9, AOC3, ARHGAP26, ARHGAP27, ASF1A, ATP2B4, ATXN7L1, BAIAP2L1, BCL9L, BMAL1, C1QTNF1, C3orf22, CBX7, CCND3, CD55, CD93, CDC42EP1, CDKN1A, CHIA, CIITA, COPS3, CR1, CR1L, CREB5, CRYBG3, CSF2RB, CST4, DEFB136, DEPP1, DNAJC12, DOCK5, DSE, DUSP15, EHBP1L1, EMILIN2, EPAS1, FADS1, FADS2, FAM153A, FAM78A, FGD2, FILIP1L, FNBP1, FOS, GOLGA4, GPR132, GPR183, GPR31, H1-1, HELB, HLA-DQB1, HNRNPCL1, IGFBP5, IL2RB, IL6, IL7, INSL5, KIF21A, KLF3, KRTAP9-9, KSR1, LAMP3, LDOC1, LRP5, LRRK2, MAP3K11, MME, MRPS17, MS4A14, MTCL3, MXD1, MYO18A, MYO1F, NAV2, NECTIN1, NFIC, NFKBIZ, NIBAN1, NOTCH1, NOTCH3, NUPR2, NUTM2F, ODF2L, OR4D9, OR4S1, PAGE3, PER1, PGBD4, PHACTR2, PKP4, PLCXD2, PLD6, PLEKHA5, POTED, PPP1R12B, PRAMEF14, PRDM1, PSCA, RAB12, RAB29, RALGPS1, RAPGEF2, RBPMS, RFPL4B, RNASE2, RNF144A, RORA, S100A7, SAMD12, SCX, SH3BP2, SIRAL2, SLC12A6, SLC23A2, SLC25A24, SLC35G3, SMIM10L2B, SOCS3, SPATA13, SPNS2, SPRY4, SYTL3, TET2, TMEM278, TRAF4, TRIO, TTC21B, TUT7, UNC13D, VIM, YOD1, ZBTB4, ZBTB8A, ZC3H13, ZFP36, ZMIZ1
Column: bcj201771x2.xlsx-Sheet1-Unnamed_1
Caption: Click here for additional data file

Paper: PMC5596382
